Gene lists read by software from the paper's tables and supplementary files (Rummagene). Names were converted to human gene symbols, whatever the organism studied; row order is not kept.

Genes (10): MMP1, CCL21, MMP3, CXCL8, MMP9, IL7, IL6, CXCL13, CXCL2, CXCL3
Column: pone.0099607.s004.doc-0-Gene_Name
Caption: Gene Expression assays (Applied Biosystems). The sequences of PCR primers used are listed in **Table S1**  Primer sequences used for quantitative real-time PCR analysis. (DOC)  Click here for additional data file

Paper: PMC4059710
